Paper: PMC9021444
Source: Rummagene, which extracts columns of genes from supplementary tables. Genes are given as human symbols even where the study used another organism, and not in the table's order.

Column: Table_8.docx-0-Label
Caption: target TF-genes and target miRNA-genes, including topology table, were shown in Table S7 and **Table S8**  Click here for additional data file
Genes (34): AP1S2, CCL5, CCNE2, CDKN1C, CLSPN, CYP2U1, DNMT3B, EEF1A1, EEIG1, FOXM1, HIP1, ID3, IFIT3, IL7R, LDHB, MAOB, MMP9, NCAPG, NNMT, RPL18, RPL3, RPS3, RPSA, SHOX2, SLC4A7, SNX9, SPC25, TBC1D4, TGFBI, TLR2, TM4SF20, TMEM132C, TXNDC5, ZNF549

Column: Table_6.docx-0-Shared_name; Table_6.docx-0-Name
Caption: table of PPI with node degree, betweenness centrality, stress centrality and closeness centrality in **Table S6**  Click here for additional data file
Genes (71): ALOX5AP, ANXA3, AP1S2, ARG1, BANK1, CAMP, CCL5, CCNE2, CCR7, CD1C, CD3E, CD74, CDKN1C, CLC, CLEC4E, CLSPN, CTSW, CXCL9, DEFA4, DNMT3B, EEF1A1, EEIG1, FCGR1A, FGFR2, FOXM1, GNLY, GZMH, GZMK, HLA-DMA, HLA-DPA1, HLA-DPB1, HLA-DRA, ID3, IFIT3, IL1R2, IL32, IL7R, KL, KLRB1, KLRK1, LCK, LDHB, MAOA, MAOB, MARCO, MMP9, MND1, NCAPG, NELL2, NNMT, PPBP, PROK2, RAI14, REG4, RPL13, RPL13A, RPL18, RPL3, RPS3, RPSA, S100A12, S100A9, SLC4A7, SNX9, SPC25, STAT4, TGFBI, TLR2, TM4SF20, TNFAIP6, TXNDC5

Column: Table_3.docx-0-NCAPG
Caption: DEGs were shown in Figure 2 , and all 103 DEGs were listed in **Table S3**  Click here for additional data file
Genes (20): CCNE2, CD1C, CLSPN, DEFA4, EEF1A1, FOXM1, GZMK, ID3, KLRB1, MAOB, MND1, PRSS35, RPL13, RPL13A, RPL3, RPS3, RPSA, S100A9, SPC25, TXNDC5

Column: Table_3.docx-0-RPL18
Caption: DEGs were shown in Figure 2 , and all 103 DEGs were listed in **Table S3**  Click here for additional data file
Genes (20): ANXA3, CAMP, CD3E, CD74, CYP2U1, EEIG1, FCGR1A, FGFR2, HLA-DMA, HLA-DPA1, HLA-DPB1, HLA-DRA, KLRK1, MMP9, NEK6, NELL2, QPCT, S100A12, TBC1D4, TMC5

Column: Table_3.docx-0-HPN
Caption: DEGs were shown in Figure 2 , and all 103 DEGs were listed in **Table S3**  Click here for additional data file
Genes (20): ALDH1A1, AP1S2, ARG1, B3GNT8, C1QTNF7, FFAR3, GPR18, HIP1, IFIT3, IL32, KL, LCK, LDHB, MYL9, NQO2, STAT4, TLR2, TNFAIP6, UPB1, ZNF549

Column: Table_3.docx-0-EVL
Caption: DEGs were shown in Figure 2 , and all 103 DEGs were listed in **Table S3**  Click here for additional data file
Genes (19): ALOX5AP, CCR7, CDKN1C, CLEC4E, CTSW, DNMT3B, DOCK3, IL7R, KRT2, NNMT, OLIG2, OSBPL6, PROK2, REG4, ROPN1L, SLC22A1, TM4SF20, TMEM132C, TPST1

Column: Table_3.docx-0-SLC4A7
Caption: DEGs were shown in Figure 2 , and all 103 DEGs were listed in **Table S3**  Click here for additional data file
Genes (19): BANK1, BDKRB1, C2, CCL5, CLC, CLGN, CXCL9, DOC2B, GNLY, GZMH, HBE1, IL1R2, MAOA, MARCO, PPBP, RAI14, SHOX2, SNX9, TGFBI

Column: Table_7.docx-0-Label
Caption: regulatory network of target TF-genes and target miRNA-genes, including topology table, were shown in **Table S7**  Click here for additional data file
Genes (52): ALOX5AP, BANK1, C1QTNF7, C2, CCR7, CLSPN, CREB1, CTSW, DNMT3B, E2F1, ELK1, FGFR2, FOS, FOXC1, FOXL1, GATA2, GATA3, HINFP, HIP1, HNF4A, HOXA5, IFIT3, IL32, JUN, JUND, KRT2, MAOB, MEF2A, NEK6, NELL2, NFIC, NFKB1, NFYA, POU2F2, PPARG, PRRX2, PRSS35, RAI14, RELA, ROPN1L, SREBF1, SRF, STAT1, STAT3, TEAD1, TFAP2A, TM4SF20, TMC5, TP53, UPB1, USF2, YY1
